Paper: PMC8240166
Gene lists read by software from the paper's tables and supplementary files (Rummagene). Names were converted to human gene symbols, whatever the organism studied; row order is not kept.

Column: main.nxml--Protein_ID
Genes (6): SYN2, EEF1B2, DLD, ALDOC, CORO1A, TPI1
